Gene lists read by software from the paper's tables and supplementary files (Rummagene). Names were converted to human gene symbols, whatever the organism studied; row order is not kept.

Genes (74): A1BG, ACSM3, ACTC1, ADTRP, AGMAT, AGXT, AKR1C3, AMBP, ANGPTL8, ANXA13, AOC1, APOA2, AQP9, ARHGAP35, ASPH, C5, CACNA1S, CAV1, CES1, CHRNA1, COLEC10, CPS1, CXCL2, CYP8B1, ENTPD8, F10, F2, F5, FGA, FGB, FMO1, FN1, FST, FTCD, GUCA2B, HABP2, HAO2, HMGCS2, HPX, HR, HRG, IGFBP1, ITGB1BP2, ITIH3, JCHAIN, KBTBD12, KNG1, LEAP2, MSS51, MYF6, MYH1, MYO18B, OIT3, PBLD, PPP1R27, PROC, PROZ, RIPPLY1, SBK2, SERPINF2, SFRP2, SGCG, SIGLEC1, SLC25A47, SPINK1, SST, SYPL2, TAGLN, TCN1, TFR2, TMEM182, TMPRSS6, TMT1B, UPB1
Column: Table_11.XLSX-Supplementary_Table_11-Unnamed_1
Caption: in muscle and 3, 1 and 1 in hypothalamus, adrenal gland and pituitary, respectively (**Supplementary Table 11**)  Click here for additional data file

Genes (1158): A1BG, A2M, ABAT, ABCC5, ABCC6, ABCC9, ABRA, ACAD11, ACHE, ACSM2A, ACSM3, ACSM5, ACTA1, ACTA2, ACTC1, ACTG2, ACTN2, ACTN3, ADAM11, ADAM33, ADAMTS4, ADAMTS7, ADAP1, ADCYAP1, ADH4, ADH6, ADHFE1, ADIPOQ, ADM, ADPRHL1, ADTRP, AEBP1, AFM, AFMID, AGMAT, AGRP, AGT, AGXT, AGXT2, AHSG, AIF1L, AKR1C3, AKR1C4, ALB, ALCAM, ALDH1A1, ALDH6A1, ALDH8A1, ALDH9A1, ALG13, ALKBH1, AMBP, AMH, AMIGO2, AMMECR1, AMOT, AMPD1, AMY2B, ANG, ANGPT2, ANGPTL3, ANGPTL4, ANGPTL6, ANGPTL8, ANK3, ANKRD1, ANKRD2, ANKRD23, ANXA1, ANXA13, AOC1, AOX1, APBB1, APCS, APIP, APOA1, APOA2, APOA4, APOA5, APOB, APOBEC2, APOC2, APOC3, APOC4, APOD, APOE, APOF, APOH, APOM, AQP1, AQP7, AQP8, AQP9, ARG1, ARG2, ARHGAP35, ARPC1B, ARSB, ARSK, ASB12, ASB2, ASB5, ASGR1, ASGR2, ASNSD1, ASPDH, ASPG, ASPH, ASPN, ASS1, ATF3, ATG4A, ATG7, ATP1A2, ATP1B4, ATP2A1, ATP2B2, ATP6V0E1, ATP6V1G2, ATP6V1H, ATP8B3, ATRN, AUH, AVPR1A, AZGP1, B2M, B4GAT1, BAIAP3, BARX2, BCAN, BCAS1, BCL3, BCL6, BCOR, BGN, BHLHE40, BHMT, BIN1, BIRC5, BMP1, BMP3, BMPER, BNIP1, BST1, BTF3, BTG2, C10orf71, C15orf61, C1QA, C1QB, C1QBP, C1QC, C1QTNF12, C1QTNF7, C1RL, C2, C4BPA, C4BPB, C5, C5AR1, C5AR2, C6, C7, C8A, C8B, C8G, C9, CA2, CA3, CA8, CACNA1G, CACNA1S, CACNB4, CACNG1, CACNG6, CALB2, CALCR, CAMK2D, CANT1, CAPN3, CAPN6, CAPS, CARHSP1, CARTPT, CASK, CASQ2, CAST, CAV1, CAV3, CAVIN1, CAVIN4, CBLN4, CCBE1, CCDC136, CCDC152, CCK, CCKBR, CCL14, CCL16, CCL2, CCL21, CCL4, CCN1, CCN2, CCN5, CCNG2, CD14, CD247, CD5L, CDC16, CDH13, CDHR5, CDKN1A, CDO1, CEND1, CES1, CES3, CFD, CFI, CFP, CGA, CHCHD7, CHD7, CHGA, CHGB, CHIA, CHRD, CHRDL1, CHRNA1, CHRNA2, CHST13, CIDEB, CISH, CITED1, CKM, CLDN11, CLDN2, CLEC11A, CLEC16A, CLP1, CMBL, CMPK1, CMTM5, CMYA5, CNN1, CNTFR, CNTN1, CNTN3, COBL, COCH, COL15A1, COL1A2, COL22A1, COL4A4, COL4A5, COL6A1, COL8A1, COLEC10, COQ6, COX6A2, COX7C, CPB1, CPB2, CPN2, CPNE7, CPS1, CPXM2, CRABP1, CREB3L3, CREBRF, CREG1, CRH, CRHBP, CRP, CRTAC1, CRYAB, CRYM, CSF1, CSRP3, CST3, CST7, CSTB, CTBP1, CTNNBIP1, CTNND1, CTSB, CTSS, CTSW, CTSZ, CTXN1, CUX2, CXCL10, CXCL17, CXCL2, CXCL3, CXCL8, CXCL9, CXXC1, CYB561, CYBA, CYP17A1, CYP1A2, CYP2B6, CYP2C18, CYP2C19, CYP2E1, CYP3A5, CYP4A11, CYP4F2, CYP7A1, CYP8B1, CYTH1, CYTL1, DAPK2, DAPL1, DBH, DCUN1D4, DCX, DCXR, DDB1, DDX17, DDX20, DENND2A, DES, DGKQ, DHRS7C, DIRAS2, DIRAS3, DKK3, DLG1, DLG3, DLK1, DNAAF6, DNAJB1, DNAL1, DNM1, DOCK7, DOK1, DOT1L, DPT, DPYS, DRD2, DSC3, DUSP1, DUSP29, DZIP1, E2F6, ECM1, ECM2, EDN1, EDNRB, EFCAB6, EFEMP1, EFNB1, EGR1, EGR4, ELAPOR1, ELFN1, ELN, ELP3, EMILIN2, ENC1, ENDOG, ENHO, ENTPD5, ENTPD8, EPC1, EPCAM, EPS15, EPYC, ERCC3, ERGIC1, ERLN, ERMN, ERP27, ERP44, ETV6, EVI2A, EXT1, F10, F11, F12, F13B, F2, F5, F7, F9, FABP1, FABP6, FABP7, FADS2, FAM110B, FAM161B, FAM20C, FAM43A, FATE1, FBLN5, FBN1, FBP2, FBXO40, FBXO44, FETUB, FEV, FGA, FGB, FGF13, FGF21, FGG, FGGY, FGL1, FGL2, FKBP11, FKBP5, FKBP7, FLNA, FMO1, FMO3, FMOD, FN1, FNDC3B, FOS, FOSB, FOSL2, FRMD4B, FSHB, FST, FTCD, FTO, FUCA1, FXYD2, FZD1, FZD4, G6PC1, GABBR2, GABRA5, GADD45B, GAL, GALNT2, GALNT9, GAP43, GAS1, GAS2L1, GAS7, GC, GCGR, GDAP1, GDF10, GDF2, GFAP, GGH, GHDC, GHR, GLUD1, GLYAT, GMNN, GNG12, GNPTG, GOLM1, GOLT1A, GOT2, GPC3, GPC5, GPLD1, GPR137, GPR143, GPR153, GPR37L1, GPX3, GRB14, GREB1, GSDMB, GSG1L, GSTA2, GSTA3, GSTA5, GSTM1, GSTP1, GTPBP4, GUCA2B, GUSB, GYS2, H1-2, H6PD, HAAO, HABP2, HAL, HAMP, HAO2, HAPLN2, HAPLN3, HAPSTR1, HCN1, HDAC11, HDAC6, HDAC8, HDC, HEPH, HEXA, HGD, HHATL, HINT2, HMGCS2, HOMER1, HOPX, HOXA4, HOXA5, HOXC6, HOXC8, HOXC9, HPD, HPX, HR, HRC, HRG, HSD11B2, HSD17B12, HSD17B13, HSD17B6, HSPB7, HSPB8, HTR1F, HTRA1, HYOU1, ID1, ID2, ID3, IER3, IFI30, IGF1, IGFALS, IGFBP1, IGFBP3, IGFBP4, IGFBP5, IGFBP6, IGFBP7, IGSF21, IL1R2, IL7, INHA, INHBA, INHBC, INMT, INS, INSIG1, INSR, IRF3, IRS4, IRX3, ITGA9, ITGB1BP2, ITGB3BP, ITIH1, ITIH2, ITIH3, JAK3, JCHAIN, JDP2, JPH2, JUNB, KAT6A, KBTBD12, KBTBD6, KCNA5, KCNIP2, KCNJ10, KEL, KIAA0408, KIAA0753, KLHDC8A, KLHL31, KLHL33, KLHL40, KLK7, KLKB1, KNG1, KRT19, LAMA2, LARGE1, LBH, LBP, LCN2, LDB1, LDB3, LEAP2, LECT2, LEMD3, LGALS3BP, LGI2, LHX3, LIFR, LIN52, LIPC, LMOD2, LMOD3, LOX, LOXL1, LRG1, LRP5, LRRC2, LRRC39, LRRN1, LSR, LUM, LUZP2, LYN, LYZ, LZTR1, MAG, MAN2B1, MANBA, MAOA, MAOB, MAP2K5, MARCKS, MARCO, MASP2, MAT1A, MB, MBL2, MC2R, MECP2, MED19, MED21, MED27, MEIS2, MELTF, METTL22, MFAP4, MGARP, MGAT5, MGP, MID2, MIDEAS, MKX, MLC1, MLX, MMP7, MMP9, MOBP, MOG, MPV17L, MRPL16, MSH3, MSN, MSRB3, MSS51, MST1, MSTN, MT-ATP8, MT-ND1, MT-ND2, MT-ND4, MT-ND4L, MT-ND5, MT-ND6, MT1A, MT1E, MUSTN1, MYBPC1, MYBPC2, MYBPH, MYF6, MYH1, MYH11, MYH2, MYL1, MYL11, MYL2, MYL3, MYLK2, MYLK4, MYO10, MYO18B, MYOC, MYOD1, MYOM2, MYOM3, MYOT, MYOZ2, MYOZ3, MYPN, NACA, NAGA, NAPSA, NDP, NDUFS1, NEB, NECAP2, NEDD8, NENF, NEURL1, NEURL1B, NEUROD4, NFAM1, NFKBIA, NGB, NGF, NID1, NMRK2, NNAT, NOSTRIN, NPM1, NPNT, NPPA, NPTX1, NPTXR, NPY, NR0B2, NR1I2, NR1I3, NR2F6, NR4A1, NR4A2, NR4A3, NRAP, NREP, NRIP1, NRN1, NRSN1, NRSN2, NSG2, NSMF, NTN5, NUCB1, NUMB, NUPR1, NXT2, OCLN, ODAD3, OIT3, OLIG1, OMG, OPALIN, OPRK1, OSMR, OTC, OTOS, OTUD1, OVGP1, OXT, P4HA1, PAK1, PAK3, PALMD, PAPLN, PAQR6, PARP14, PBLD, PCBD1, PCCA, PCK1, PCMTD1, PCOLCE, PCP4L1, PCSK2, PCSK6, PDIA3, PDIA4, PDLIM7, PDYN, PEBP4, PEG10, PENK, PERM1, PFKFB3, PFKFB4, PGAM2, PGAP2, PGF, PGM5, PGS1, PHF12, PHF5A, PHOX2A, PI16, PI3, PIM1, PIR, PITX1, PKIA, PLA2G12B, PLA2G7, PLAT, PLCD1, PLCH2, PLEKHA7, PLEKHM3, PLG, PLN, PLOD1, PLP1, PLPPR1, PLS3, PM20D2, PMCH, PMF1, PMM2, PNMA1, PNMT, PON1, PON3, POSTN, POU1F1, PPIB, PPM1H, PPP1R27, PPP1R3A, PPP1R3B, PPP1R3C, PPP1R3F, PRDM6, PRELP, PRG4, PRKCG, PRKCSH, PRKG1, PRL, PROC, PRODH2, PROZ, PRPS2, PRR15, PSEN1, PSMD10, PSMD7, PSME4, PTBP3, PTGDS, PTGR1, PTGS1, PTK2B, PTPN5, PTX3, PUF60, PVALB, PYM1, QPCT, QPRT, RAB17, RAB28, RAB3B, RARRES2, RASD1, RASGRF2, RASL11A, RBM3, RBM39, RBP1, RBP5, RCAN3, RD3, RDH12, RDH16, REC8, REEP3, RFC5, RGS1, RGS16, RGS4, RHBG, RHOD, RILPL1, RING1, RIOX1, RIPPLY1, RLBP1, RLIM, RNASE13, RNASE4, RNASET2, RND1, RNF125, RNF138, RORB, RPGRIP1L, RPL26L1, RPL3L, RPS20, RPS6KA6, RTL1, RTL9, RTN4RL2, RUFY3, RWDD3, RXRB, RYR1, S100A4, S1PR3, SAA1, SAA4, SAFB2, SBK2, SCG2, SCN1B, SCOC, SDCBP, SDR16C5, SDS, SDSL, SEMA7A, SERPINA1, SERPINA10, SERPINA11, SERPINA5, SERPINA6, SERPINA7, SERPINC1, SERPIND1, SERPINE1, SERPINE2, SERPINF2, SERPING1, SERPINI2, SESN3, SFRP2, SFTPA1, SGCG, SGPP2, SH3PXD2B, SHC3, SHH, SHOC1, SHROOM4, SIGLEC1, SIX6, SLC10A1, SLC16A11, SLC16A2, SLC16A7, SLC17A2, SLC17A4, SLC18A2, SLC1A3, SLC22A1, SLC22A7, SLC24A2, SLC24A3, SLC25A47, SLC27A5, SLC2A4, SLC30A3, SLC38A11, SLC39A5, SLC43A2, SLC45A2, SLC4A1, SLC51B, SLC67A1, SLC7A1, SLCO1B3, SLIT2, SLX4IP, SMAGP, SMARCAL1, SMCO1, SMIM24, SMPX, SMTNL1, SMYD1, SNCG, SNTB1, SNTG1, SOCS3, SOD3, SORL1, SORT1, SPECC1L, SPIN2B, SPINK1, SPINK7, SPNS3, SPON1, SPP1, SPP2, SPTSSB, SRGN, SRL, SRPX, SRSF2, SRSF5, SST, ST18, STAC3, STAR, STAT3, STBD1, STMN4, STUM, STX3, SUCLG1, SULF2, SULT1E1, SULT2A1, SUMO2, SUPT3H, SUV39H1, SYNDIG1L, SYNGR2, SYNPO2L, SYPL2, SYT1, SYT2, SYT5, SYTL2, TAC1, TAC3, TACC2, TADA2A, TAF10, TAF7L, TAGLN, TAMALIN, TAT, TBATA, TBX15, TBX19, TCEA2, TCN1, TDO2, TEAD2, TEX11, TFR2, TGFB1, TGS1, TH, THBS1, THBS2, THSD7B, TIMP2, TIMP4, TIPARP, TK1, TM4SF1, TM4SF5, TMBIM1, TMC6, TMC8, TMED6, TMEM114, TMEM120A, TMEM135, TMEM158, TMEM164, TMEM182, TMEM186, TMEM213, TMEM229B, TMEM255A, TMEM39B, TMEM40, TMEM45A, TMEM59L, TMEM68, TMEM86B, TMOD4, TMPRSS6, TMT1B, TMX2, TNFAIP2, TNFRSF11B, TNFRSF12A, TNFRSF18, TNFSF8, TNNC1, TNNC2, TNNI1, TNNI2, TNNI3, TNNT3, TNRC6C, TOX, TPM2, TPPP2, TRAF1, TRIM24, TRIM45, TRIM54, TRIM63, TRIM72, TRPC5, TSHB, TSKU, TTC12, TTC28, TTN, TTR, TUBB3, TXLNB, TXNDC12, UBA5, UBE2I, UBE2J1, UBE2L6, UCP2, UCP3, UFL1, UGT1A6, UGT8, UMPS, UNC45B, UNC80, UPB1, UQCC2, URAD, USP27X, USP36, USP7, UVRAG, VEGFC, VGF, VGLL2, VIP, VNN1, VOPP1, VPS25, VPS72, VSIG4, VSTM2A, VTN, VWA5A, VWA7, VWC2, VWF, WDR13, WFDC2, WIF1, WNT5A, WNT9A, WWP2, XIRP1, XIRP2, XKR4, YIPF6, YIPF7, YWHAB, ZCCHC17, ZDHHC15, ZDHHC22, ZDHHC5, ZFHX4, ZFP36, ZFP57, ZHX3, ZIC1, ZMAT4, ZNF205, ZNF276, ZNF32, ZNF335, ZNF385C, ZNF410, ZNF423, ZNF653, ZNF711, ZNF76, ZNF768, ZSWIM6
Column: Table_4.XLSX-Supplementary_Table_4-Unnamed_1
Caption: 1,335 genes were selected to be included in co-expression network analysis (Figure 1B and **Supplementary Table 4**)  Click here for additional data file

Genes (249): A1BG, ACSM3, ADH6, ADTRP, AFM, AGMAT, AGXT, AGXT2, AHSG, AKR1C3, AKR1C4, ALB, ALDH8A1, AMBP, AMOT, ANGPTL8, ANXA13, AOC1, APCS, APOA2, APOA4, APOA5, APOB, APOC3, APOF, APOH, APOM, AQP8, AQP9, ARHGAP35, ASGR1, ASGR2, ASNSD1, ASPDH, ASPG, ASPH, ASPN, ASS1, ATP8B3, AZGP1, BCL6, BCOR, BHMT, C15orf61, C1QTNF12, C1RL, C2, C4BPB, C5, C6, C8A, C8G, C9, CAMK2D, CAV1, CCL16, CD5L, CDHR5, CES1, CFD, CHD7, CHIA, CHRD, CHST13, CIDEB, CLDN2, CLEC16A, COLEC10, CPN2, CPS1, CREB3L3, CST7, CTSW, CUX2, CXCL17, CXCL3, CYP1A2, CYP2C18, CYP2C19, CYP3A5, CYP4A11, CYP7A1, CYP8B1, CYTH1, DLG1, DOT1L, DPYS, E2F6, ENTPD5, ENTPD8, EPC1, EPS15, ERLN, F10, F11, F12, F13B, F2, F5, F9, FABP1, FETUB, FGA, FGB, FGF21, FGG, FGL1, FMO1, FMO3, FN1, FOS, FST, FTCD, G6PC1, GC, GCGR, GDAP1, GDF2, GLYAT, GOLM1, GOLT1A, GSDMB, GYS2, HAAO, HABP2, HAL, HAMP, HAO2, HAPSTR1, HINT2, HMGCS2, HOMER1, HPD, HPX, HR, HRG, HSD17B13, HSD17B6, IGF1, IGFALS, IGFBP1, IGFBP4, IL7, INHBA, INHBC, INMT, IRX3, ITIH1, ITIH3, JCHAIN, KNG1, LBP, LCN2, LEAP2, LECT2, LIPC, LRG1, LZTR1, MARCO, MASP2, MAT1A, MBL2, MED21, METTL22, MIDEAS, MMP7, MMP9, MPV17L, MST1, NDUFS1, NEURL1, NR0B2, NR1I2, NR1I3, NRIP1, NTN5, NUPR1, ODAD3, OIT3, OTC, PBLD, PCK1, PCMTD1, PLA2G12B, PLG, PM20D2, PON3, PPP1R3F, PRG4, PROC, PRODH2, PROZ, PSMD10, PSMD7, RDH16, RILPL1, SAA4, SCOC, SDS, SERPINA1, SERPINA11, SERPINA5, SERPINA6, SERPINA7, SERPINC1, SERPINF2, SERPING1, SERPINI2, SESN3, SFTPA1, SIGLEC1, SLC17A2, SLC17A4, SLC22A1, SLC22A7, SLC25A47, SLC27A5, SLC39A5, SLC45A2, SLC4A1, SLC51B, SLC67A1, SLCO1B3, SPP2, SULT2A1, TAF10, TAT, TCN1, TDO2, TFR2, TIPARP, TM4SF5, TMEM86B, TMPRSS6, TMT1B, TRIM24, TRIM45, TSKU, TTR, UBE2L6, UFL1, UGT1A6, UPB1, URAD, USP7, VSIG4, VTN, ZNF32, ZNF423
Column: Table_4.XLSX-NR2F6-Supplementary_Table_4_Genes_with_significant_correlation_with_NR2F6
Caption: 1,335 genes were selected to be included in co-expression network analysis (Figure 1B and **Supplementary Table 4**)  Click here for additional data file

Genes (189): ABCC9, ABRA, ACAD11, ACSM5, ACTA1, ACTC1, ACTG2, ACTN2, ACTN3, ADPRHL1, AMPD1, ANKRD1, ANKRD23, AQP7, ARSK, ASB12, ASB2, ASB5, ATP1B4, ATP2A1, BARX2, BNIP1, C10orf71, CACNA1S, CACNG1, CACNG6, CANT1, CAPN3, CAPS, CASQ2, CAV3, CHRNA1, CKM, CLEC11A, CLP1, CMPK1, CMYA5, COBL, COX6A2, CREG1, CRYM, CSRP3, CST3, CSTB, CTNND1, CTSS, CXXC1, DAPK2, DES, DHRS7C, DLG3, DNAJB1, DOCK7, DOK1, DUSP29, ENC1, FAM20C, FBP2, FBXO40, FKBP7, FLNA, FRMD4B, FUCA1, GADD45B, GAS2L1, GNPTG, HDAC8, HRC, HSPB7, HYOU1, ID3, IRF3, ITGB1BP2, JDP2, JPH2, KBTBD12, KLHL33, KLHL40, LDB3, LMOD2, LMOD3, LOXL1, LRRC39, LSR, MB, MKX, MSS51, MSTN, MYBPC1, MYBPC2, MYF6, MYH1, MYH2, MYL1, MYL11, MYL3, MYLK2, MYLK4, MYO18B, MYOD1, MYOM2, MYOM3, MYOT, MYOZ3, NACA, NAGA, NEB, NECAP2, NMRK2, NRAP, NUCB1, NUMB, PALMD, PARP14, PDIA3, PDIA4, PGAM2, PGS1, PLN, PMM2, PPM1H, PPP1R27, PPP1R3A, PRKCSH, PRKG1, PTBP3, PYM1, RASL11A, RGS1, RING1, RIOX1, RNASET2, RPL26L1, RPL3L, RYR1, SAFB2, SBK2, SDCBP, SGCG, SMCO1, SMPX, SMTNL1, SMYD1, SOCS3, SRL, SRSF2, SRSF5, STAC3, STBD1, STX3, SUPT3H, SYNPO2L, SYPL2, SYT5, TMC6, TMEM182, TMEM39B, TMEM68, TMOD4, TMX2, TNNC1, TNNC2, TNNI1, TNNI2, TNNT3, TPM2, TRIM63, TRIM72, TXLNB, TXNDC12, UBE2I, UBE2J1, UCP2, UCP3, UNC45B, UQCC2, VGF, VGLL2, VPS25, VWA5A, WWP2, XIRP1, XIRP2, YIPF7, ZDHHC5, ZNF205, ZNF276, ZNF410, ZNF653
Column: Table_4.XLSX-TGFB1-Supplementary_Table_4_Genes_with_significant_correlation_with_TGFB1
Caption: 1,335 genes were selected to be included in co-expression network analysis (Figure 1B and **Supplementary Table 4**)  Click here for additional data file

Genes (371): ABCC5, ACHE, ACSM5, ACTA2, ACTC1, ACTG2, ADAM11, ADAMTS4, ADCYAP1, ADH6, ADHFE1, ADM, AIF1L, AKR1C4, ALCAM, ALDH1A1, AMH, AMIGO2, ANGPTL4, ANKRD1, ANXA1, ANXA13, APOA1, AQP1, ARG2, ASS1, ATF3, ATP1A2, ATP2B2, AVPR1A, BAIAP3, BARX2, BCL3, BGN, BHMT, BMP3, BST1, BTG2, C15orf61, C1RL, C5AR1, C5AR2, CA2, CA3, CALB2, CALCR, CAMK2D, CAPS, CARTPT, CAV1, CCBE1, CCDC136, CCDC152, CCL21, CCL4, CCN1, CCN2, CCNG2, CD247, CDHR5, CDKN1A, CDO1, CHGB, CHRNA2, CISH, CLDN11, CMBL, CNN1, COCH, COL1A2, COX7C, CPNE7, CPXM2, CRABP1, CRTAC1, CRYAB, CRYM, CSRP3, CSTB, CTNNBIP1, CTXN1, CXCL17, CXCL3, CYB561, CYBA, CYP17A1, CYP2E1, CYP4F2, DAPK2, DAPL1, DCXR, DENND2A, DES, DIRAS2, DIRAS3, DLK1, DNAJB1, DOT1L, DPT, DRD2, DSC3, DZIP1, EDNRB, EFEMP1, EGR1, EGR4, ELFN1, ENC1, ENHO, EPYC, ERLN, FABP6, FADS2, FAM43A, FATE1, FBXO44, FETUB, FEV, FGF21, FKBP11, FKBP5, FKBP7, FLNA, FMOD, FN1, FOS, FOSL2, FSHB, FST, FXYD2, FZD1, FZD4, GABBR2, GABRA5, GADD45B, GALNT9, GAS1, GAS2L1, GAS7, GDAP1, GNG12, GPC3, GPR143, GPR153, GPX3, GRB14, GREB1, GSG1L, GSTA2, GSTA3, GSTA5, GSTM1, H1-2, HAL, HDC, HOMER1, HOPX, HOXA4, HOXC6, HOXC8, HOXC9, HR, HSD17B12, HTR1F, HTRA1, IER3, IFI30, IGFBP1, IGFBP3, IGFBP6, IGSF21, IL1R2, INHA, ITGA9, JAK3, JCHAIN, JUNB, KAT6A, KBTBD6, KCNIP2, KEL, KIAA0408, KIAA0753, KLHDC8A, KLK7, KRT19, LBH, LRRN1, LSR, LUZP2, MAOB, MEIS2, MGP, MKX, MT-ATP8, MT-ND1, MT-ND2, MT-ND4, MT-ND4L, MT-ND5, MT-ND6, MT1A, MT1E, MUSTN1, MYBPH, MYH1, MYH11, MYH2, MYLK4, MYOD1, NEURL1, NEUROD4, NFAM1, NGB, NNAT, NPNT, NPPA, NPTX1, NPY, NR0B2, NR4A1, NR4A2, NREP, NRN1, NRSN1, NRSN2, NSMF, NUPR1, OTOS, OTUD1, OXT, PAK1, PALMD, PBLD, PCBD1, PCOLCE, PCP4L1, PCSK2, PDLIM7, PEBP4, PEG10, PENK, PFKFB3, PFKFB4, PGAP2, PGF, PI16, PIM1, PITX1, PLCD1, PLCH2, PM20D2, PMCH, PMF1, PON1, PPP1R3B, PPP1R3C, PRKCG, PRL, PRPS2, PRR15, PTGDS, PTGR1, PTK2B, PTPN5, PTX3, PVALB, QPCT, RAB17, RAB3B, RARRES2, RASD1, RASL11A, RBM3, RBP1, RD3, REC8, RGS1, RGS16, RGS4, RHBG, RHOD, RLBP1, RNASE13, RNASET2, RND1, RNF125, S100A4, SBK2, SCG2, SCN1B, SCOC, SDS, SEMA7A, SERPINE1, SERPINI2, SESN3, SFRP2, SGPP2, SHH, SHOC1, SLC16A11, SLC17A4, SLC18A2, SLC24A2, SLC24A3, SLC2A4, SLC30A3, SLC43A2, SLC7A1, SLIT2, SMAGP, SNCG, SOCS3, SOD3, SPINK7, SPNS3, SPP1, SRSF5, SST, STBD1, STUM, SULF2, SULT1E1, SYNDIG1L, SYT1, SYT2, SYT5, TAC1, TAC3, TAF7L, TAGLN, TAMALIN, TBX19, TIPARP, TM4SF1, TMBIM1, TMED6, TMEM120A, TMEM158, TMEM213, TMEM229B, TMEM255A, TMEM45A, TMEM59L, TNFAIP2, TNFRSF12A, TNFRSF18, TNNI3, TPM2, TPPP2, TRAF1, TRIM45, TRIM63, TSHB, TSKU, TTC12, UCP2, VGF, VGLL2, VIP, VWA5A, VWA7, VWC2, WFDC2, WIF1, ZDHHC22, ZFP36, ZIC1, ZMAT4, ZNF385C
Column: Table_3.XLSX-A-Unnamed_1
Caption: we have identified 471 DE genes between HFE and LFE animals (Figure 1A and **Supplementary Table 3A**)  Click here for additional data file

Genes (260): ABAT, ABCC9, ACAD11, ADAM33, ADPRHL1, AFMID, ALDH6A1, ALG13, AMMECR1, AMOT, ANK3, AOX1, APIP, ARHGAP35, ARPC1B, ASNSD1, ASPH, ATG4A, ATG7, ATP6V0E1, ATP6V1H, ATRN, BCOR, BIN1, BIRC5, BNIP1, CA8, CACNA1G, CACNB4, CANT1, CAPN6, CARHSP1, CASK, CAST, CCKBR, CDC16, CDH13, CFP, CHCHD7, CHD7, CHRDL1, CLDN2, CLEC16A, CLP1, CNTFR, COL22A1, COL4A5, COQ6, CREBRF, CSF1, CTNND1, CUX2, CYP2B6, CYP7A1, CYTH1, DCUN1D4, DCX, DDB1, DGKQ, DLG1, DLG3, DNAAF6, DNAL1, DOCK7, DOK1, DUSP1, E2F6, EFCAB6, EFNB1, ELP3, ENTPD5, ERGIC1, EXT1, FAM110B, FAM161B, FGF13, FGGY, FNDC3B, FRMD4B, FTO, GHR, GPC5, GPR137, GSTP1, GTPBP4, HAPLN3, HAPSTR1, HCN1, HDAC6, HDAC8, HEPH, HSPB8, INSIG1, INSR, IRS4, IRX3, KCNA5, LARGE1, LEMD3, LGALS3BP, LIFR, LIN52, LRP5, LUZP2, LYN, LZTR1, MAOA, MAOB, MAP2K5, MARCKS, MED19, METTL22, MGAT5, MID2, MIDEAS, MRPL16, MSN, MSRB3, MSTN, MYO10, NDP, NDUFS1, NECAP2, NEURL1B, NOSTRIN, NR1I3, NUMB, NXT2, OCLN, ODAD3, OPRK1, OSMR, PAK3, PAPLN, PARP14, PCCA, PCMTD1, PCSK6, PDYN, PENK, PGM5, PGS1, PKIA, PLEKHA7, PLEKHM3, PLPPR1, PLS3, PMM2, PNMA1, PPM1H, PPP1R3F, PRKG1, PSEN1, PSMD10, PSMD7, PSME4, PTBP3, PTGS1, PYM1, RAB28, RARRES2, RASGRF2, RCAN3, REEP3, RFC5, RILPL1, RIOX1, RIPPLY1, RLIM, RORB, RPGRIP1L, RPL26L1, RPS20, RPS6KA6, RTL9, RTN4RL2, RUFY3, RWDD3, S1PR3, SDCBP, SDR16C5, SERPING1, SH3PXD2B, SHC3, SHROOM4, SIGLEC1, SLC16A2, SLC16A7, SLC24A2, SLC38A11, SLC45A2, SLX4IP, SMARCAL1, SMIM24, SMTNL1, SNTG1, SOCS3, SORL1, SORT1, SPECC1L, SPIN2B, SPTSSB, SRSF5, ST18, STX3, SUV39H1, SYNGR2, SYTL2, TCN1, TEX11, TGS1, THSD7B, TIMP2, TK1, TMC6, TMC8, TMEM114, TMEM135, TMEM164, TMEM186, TMEM39B, TMEM40, TMEM68, TMX2, TNFSF8, TNRC6C, TOX, TRPC5, TTC28, TUBB3, UBA5, UBE2J1, UBE2L6, UFL1, UGT1A6, UMPS, UNC80, UQCC2, USP27X, USP36, USP7, UVRAG, VEGFC, VOPP1, VSIG4, WDR13, WIF1, WWP2, XIRP2, XKR4, YIPF6, ZCCHC17, ZDHHC15, ZDHHC5, ZFHX4, ZNF410, ZNF423, ZNF653, ZNF711, ZSWIM6
Column: Table_3.XLSX-B-Unnamed_1
Caption: we have identified 471 DE genes between HFE and LFE animals (Figure 1A and **Supplementary Table 3A**)  Click here for additional data file

Genes (324): A1BG, ABCC6, ABRA, ACSM2A, ACSM3, ACTA1, ACTN2, ACTN3, ADAP1, ADH4, ADPRHL1, ADTRP, AFM, AGMAT, AGXT, AGXT2, AKR1C3, ALB, ALDH8A1, AMBP, AMPD1, ANGPTL3, ANGPTL8, ANKRD1, ANKRD2, ANKRD23, AOC1, APCS, APOA2, APOA4, APOA5, APOBEC2, APOC3, APOC4, APOF, APOH, APOM, AQP7, AQP8, AQP9, ARG1, ASB12, ASB2, ASB5, ASGR1, ASGR2, ASPDH, ASPG, ATP1B4, ATP2A1, ATP6V1G2, ATP8B3, AZGP1, BCAN, BCAS1, BHMT, C10orf71, C1QTNF12, C2, C4BPA, C4BPB, C5, C6, C8A, C8B, C9, CACNA1S, CACNG1, CACNG6, CALB2, CAPN3, CASQ2, CAV3, CAVIN4, CD5L, CEND1, CES1, CES3, CHIA, CHRD, CHRNA1, CHST13, CIDEB, CKM, CMTM5, CMYA5, COBL, COX6A2, CPB2, CPS1, CREB3L3, CRP, CSRP3, CXCL3, CYP17A1, CYP1A2, CYP2C19, CYP2E1, CYP3A5, CYP4A11, CYP8B1, DBH, DCXR, DHRS7C, DNM1, DPYS, DUSP29, ELAPOR1, ENTPD8, EPCAM, ERMN, ERP27, EVI2A, F10, F11, F12, F13B, F2, F7, F9, FABP1, FABP7, FBP2, FBXO40, FETUB, FGA, FGB, FGG, FMO1, FMO3, FSHB, FTCD, G6PC1, GAP43, GC, GCGR, GFAP, GLYAT, GOLT1A, GPR37L1, GSDMB, GSTA5, GYS2, HAAO, HABP2, HAMP, HAO2, HAPLN2, HGD, HHATL, HMGCS2, HOXA5, HPD, HPX, HRC, HRG, HSD11B2, HSD17B13, HSD17B6, HSPB7, IGF1, IGFALS, IGFBP1, INMT, ITGB1BP2, ITIH1, ITIH2, ITIH3, JPH2, KBTBD12, KCNJ10, KLHL31, KLHL33, KLHL40, KLKB1, KNG1, LBP, LDB3, LEAP2, LECT2, LHX3, LIPC, LMOD2, LMOD3, LRRC2, LRRC39, MAG, MARCO, MASP2, MAT1A, MB, MBL2, MC2R, MGARP, MLC1, MOBP, MOG, MPV17L, MSS51, MST1, MYBPC1, MYBPC2, MYF6, MYH1, MYH2, MYL1, MYL11, MYL2, MYL3, MYLK2, MYO18B, MYOM2, MYOM3, MYOT, MYOZ2, MYOZ3, MYPN, NEB, NMRK2, NPY, NR1I2, NR1I3, NRAP, NSG2, NTN5, OLIG1, OMG, OPALIN, OTC, OTUD1, PAQR6, PCK1, PERM1, PGAM2, PHOX2A, PLA2G12B, PLG, PLN, PLP1, PNMT, POU1F1, PPP1R27, PPP1R3A, PROC, PRODH2, PROZ, RBP5, RDH16, RPL3L, RTL1, RYR1, SAA1, SAA4, SDSL, SERPINA1, SERPINA10, SERPINA11, SERPINA6, SERPINA7, SERPINC1, SERPIND1, SERPINF2, SFTPA1, SGCG, SIX6, SLC10A1, SLC17A2, SLC1A3, SLC22A1, SLC22A7, SLC25A47, SLC27A5, SLC39A5, SLC4A1, SLC51B, SLC67A1, SLCO1B3, SMCO1, SMPX, SMTNL1, SMYD1, SPP2, SRL, STAC3, STAR, STMN4, SULT2A1, SYNPO2L, SYPL2, TACC2, TAT, TBATA, TBX15, TDO2, TFR2, TH, TM4SF5, TMEM182, TMEM86B, TMOD4, TMPRSS6, TMT1B, TNNC1, TNNC2, TNNI1, TNNI2, TNNT3, TRIM54, TRIM63, TRIM72, TSHB, TTN, TXLNB, UCP3, UGT1A6, UGT8, UNC45B, UPB1, URAD, VTN, XIRP1, XIRP2, YIPF7, ZFP57
Column: Table_3.XLSX-C-Unnamed_1
Caption: we have identified 471 DE genes between HFE and LFE animals (Figure 1A and **Supplementary Table 3A**)  Click here for additional data file

Genes (242): A2M, ADAMTS7, ADIPOQ, AFM, AGRP, AGT, AHSG, ALDH9A1, ALKBH1, AMY2B, ANG, ANGPT2, ANGPTL3, ANGPTL6, APCS, APOA4, APOA5, APOB, APOC2, APOC3, APOC4, APOD, APOE, APOF, ARSB, ARSK, ASPN, AUH, B2M, B4GAT1, BCAN, BMP1, BMPER, C1QA, C1QB, C1QC, C1QTNF7, C4BPA, C4BPB, C5, C6, C7, C8A, C8G, C9, CBLN4, CCK, CCL14, CCL16, CCL2, CCL21, CCN2, CCN5, CD14, CD5L, CFD, CFI, CGA, CHGA, CHRD, CLEC11A, CMPK1, CNTN1, CNTN3, COL15A1, COL1A2, COL4A4, COL6A1, COL8A1, COLEC10, CPB1, CPB2, CPN2, CRH, CRHBP, CST3, CST7, CTSB, CTSS, CTSW, CTSZ, CXCL10, CXCL2, CXCL3, CXCL8, CXCL9, CYP17A1, CYP2C18, CYP2C19, CYTL1, DDX17, DDX20, DKK3, ECM1, ECM2, EDN1, ELN, EMILIN2, ENDOG, EPS15, ERP44, F10, F12, F13B, F5, F7, F9, FAM20C, FBLN5, FBN1, FGA, FGL1, FGL2, FUCA1, GAL, GALNT2, GC, GDF10, GDF2, GGH, GHDC, GLUD1, GNPTG, GOLM1, GOT2, GPLD1, GUCA2B, GUSB, H6PD, HEXA, HINT2, HPX, HRG, HYOU1, ID1, IGF1, IGFBP1, IGFBP4, IGFBP5, IGFBP6, IGFBP7, IL7, INHBA, INHBC, INS, ITIH2, ITIH3, JCHAIN, KNG1, LAMA2, LBP, LCN2, LEAP2, LGALS3BP, LGI2, LOX, LOXL1, LRG1, LUM, LYZ, MAN2B1, MANBA, MASP2, MBL2, MELTF, MFAP4, MMP7, MMP9, MSH3, MYOC, NAGA, NAPSA, NENF, NGF, NID1, NPTXR, NPY, NUCB1, OIT3, OVGP1, OXT, P4HA1, PCOLCE, PDIA3, PDIA4, PENK, PGF, PI3, PLA2G12B, PLA2G7, PLAT, PLG, PLOD1, PON1, PON3, POSTN, PPIB, PRELP, PRG4, PRKCSH, PRL, PROZ, PTX3, QPRT, RARRES2, RDH12, RNASE4, RTN4RL2, SAA4, SCG2, SERPINA11, SERPINA5, SERPINA6, SERPINA7, SERPINC1, SERPIND1, SERPINE1, SERPINE2, SERPINF2, SNTB1, SOD3, SPINK1, SPON1, SPP1, SRGN, SRPX, SST, SUCLG1, THBS1, THBS2, TIMP4, TNFRSF11B, TRIM24, TTR, TXNDC12, VGF, VNN1, VSTM2A, VTN, VWF, WNT5A, WNT9A
Column: Table_3.XLSX-D-Unnamed_1
Caption: we have identified 471 DE genes between HFE and LFE animals (Figure 1A and **Supplementary Table 3A**)  Click here for additional data file

Genes (74): AEBP1, APBB1, BCL6, BHLHE40, BTF3, C1QBP, CAVIN1, CITED1, CREG1, CRYM, CTBP1, CXXC1, EPC1, ERCC3, ETV6, FOSB, GMNN, HDAC11, HOPX, ID2, ID3, IRF3, ITGB3BP, JDP2, LDB1, MECP2, MED21, MED27, MLX, MT-ATP8, MT-ND1, MT-ND4, MT-ND4L, MT-ND5, MT-ND6, NACA, NEDD8, NFKBIA, NPM1, NR2F6, NR4A3, NRIP1, PHF12, PHF5A, PIR, PITX1, PLCD1, PRDM6, PUF60, RBM39, RING1, RNF138, RXRB, SAFB2, SRSF2, STAT3, SUMO2, SUPT3H, TADA2A, TAF10, TCEA2, TEAD2, TGFB1, UBE2I, VPS25, VPS72, YWHAB, ZHX3, ZNF205, ZNF276, ZNF32, ZNF335, ZNF76, ZNF768
Column: Table_3.XLSX-E-Unnamed_1
Caption: we have identified 471 DE genes between HFE and LFE animals (Figure 1A and **Supplementary Table 3A**)  Click here for additional data file

Genes (82): ADAMTS4, ADH6, AMH, APOA1, ATP1A2, AVPR1A, BCL3, BMP3, CA2, CCBE1, CCL21, CDO1, CLDN11, CMBL, CYP17A1, CYP4F2, DAPL1, DPT, EGR4, FAM43A, FATE1, FEV, FZD1, GAS2L1, GRB14, GSTA2, GSTA3, GSTA5, GSTM1, HOMER1, HOPX, IER3, ITGA9, KBTBD6, KRT19, LBH, LSR, MEIS2, MKX, MT-ATP8, MT-ND1, MT-ND2, MT-ND4, MT-ND4L, MT-ND5, MT-ND6, MT1E, NGB, NPPA, NPTX1, NPY, NR4A2, NRSN1, OTOS, PFKFB4, PLCD1, PRPS2, PTX3, RAB17, RASL11A, RBP1, RGS1, RHBG, RHOD, SHH, SHOC1, SLC7A1, SLIT2, SMAGP, SOCS3, STBD1, SULT1E1, SYT1, TAF7L, TAMALIN, TMEM158, TMEM229B, TMEM59L, TNNI3, TRAF1, TSKU, VWA7
Column: Table_2.XLSX-A-Unnamed_1
Caption: gland, 125 in hypothalamus, 91 in liver, 104 in muscle and 98 in pituitary (**Supplementary Tables 2A–E**)  Click here for additional data file

Genes (104): ACHE, ADAM11, ADCYAP1, ALCAM, ALDH1A1, ANXA1, ASS1, BAIAP3, BTG2, C5AR1, CALB2, CALCR, CAMK2D, CAPS, CARTPT, CCDC136, CHGB, CHRNA2, COCH, COL1A2, CPNE7, CPXM2, CRABP1, CRTAC1, CTNNBIP1, CTXN1, CYB561, CYBA, DIRAS2, DIRAS3, DLK1, DRD2, DZIP1, EDNRB, EFEMP1, EGR1, ENC1, FKBP11, FKBP5, FOS, GABBR2, GABRA5, GALNT9, GNG12, GPR153, GPX3, GSG1L, HDC, IGFBP6, IGSF21, JUNB, KLHDC8A, MAOB, MT1A, MT1E, NEURL1, NFAM1, NNAT, NR4A1, NRN1, NRSN2, NSMF, PAK1, PCP4L1, PDLIM7, PEG10, PENK, PLCH2, PMCH, PRKCG, PTK2B, PTPN5, PVALB, QPCT, RAB3B, RARRES2, RGS1, RGS16, RGS4, RLBP1, RNASET2, SCG2, SCN1B, SEMA7A, SLC18A2, SLC24A2, SLC24A3, SNCG, SST, STUM, SYNDIG1L, SYT2, SYT5, TAC1, TAC3, TM4SF1, TMEM255A, TTC12, VGF, VWA5A, VWC2, ZDHHC22, ZFP36, ZMAT4
Column: Table_2.XLSX-B-Unnamed_1
Caption: gland, 125 in hypothalamus, 91 in liver, 104 in muscle and 98 in pituitary (**Supplementary Tables 2A–E**)  Click here for additional data file

Genes (55): ABCC5, ACSM5, ADHFE1, AKR1C4, ANXA13, ARG2, BHMT, C1RL, CCL4, CD247, CDHR5, CNN1, CXCL17, CXCL3, CYP2E1, DENND2A, DLK1, ERLN, FABP6, FADS2, FBXO44, FETUB, FGF21, FST, FXYD2, GPC3, GPR143, HAL, HSD17B12, IGFBP1, IL1R2, JCHAIN, KAT6A, KEL, KIAA0753, MGP, MUSTN1, NR0B2, PBLD, PON1, PPP1R3B, PRL, PTGDS, REC8, RND1, RNF125, SDS, SERPINI2, SLC16A11, SLC17A4, SLC30A3, SOD3, SPNS3, TMED6, TMEM45A
Column: Table_2.XLSX-C-Unnamed_1
Caption: gland, 125 in hypothalamus, 91 in liver, 104 in muscle and 98 in pituitary (**Supplementary Tables 2A–E**)  Click here for additional data file

Genes (78): ACTA2, ACTC1, ADM, AIF1L, ANGPTL4, ANKRD1, AQP1, ASS1, ATP2B2, BARX2, BGN, BTG2, C15orf61, CCNG2, CDKN1A, CISH, CSRP3, CSTB, DAPK2, DNAJB1, ENHO, FLNA, FMOD, FOSL2, FZD4, GAS7, GDAP1, GREB1, H1-2, HOXA4, HOXC6, HOXC8, HOXC9, HR, HTRA1, IGFBP6, INHA, KCNIP2, KIAA0408, LRRN1, MYBPH, MYH1, MYH2, MYLK4, MYOD1, NPNT, NUPR1, OTUD1, OXT, PCBD1, PEBP4, PFKFB3, PI16, PIM1, PITX1, PM20D2, PPP1R3C, PVALB, RASD1, RBM3, RNASE13, SBK2, SERPINE1, SESN3, SLC43A2, SRSF5, TAGLN, TIPARP, TMBIM1, TMEM120A, TNFAIP2, TPPP2, TRIM45, TRIM63, UCP2, VGLL2, ZIC1, ZNF385C
Column: Table_2.XLSX-D-Unnamed_1
Caption: gland, 125 in hypothalamus, 91 in liver, 104 in muscle and 98 in pituitary (**Supplementary Tables 2A–E**)  Click here for additional data file

Genes (77): ACTA2, ACTG2, ADH6, ALCAM, AMIGO2, APOA1, AQP1, ATF3, BST1, BTG2, C5AR2, CA3, CAV1, CCDC152, CCN1, CCN2, CNN1, COX7C, CRYAB, CRYM, DAPL1, DCXR, DES, DLK1, DOT1L, DSC3, ELFN1, EPYC, FKBP7, FN1, FSHB, GADD45B, GAS1, H1-2, HTR1F, IFI30, IGFBP3, IGFBP6, JAK3, KLK7, LUZP2, MT-ATP8, MT1A, MT1E, MUSTN1, MYH11, NEUROD4, NR4A2, NREP, PALMD, PCOLCE, PCSK2, PGAP2, PGF, PMF1, PRR15, PTGR1, RD3, RGS4, S100A4, SCOC, SFRP2, SGPP2, SLC2A4, SPINK7, SPP1, SULF2, TAGLN, TBX19, TMEM213, TNFRSF12A, TNFRSF18, TPM2, TSHB, VIP, WFDC2, WIF1
Column: Table_2.XLSX-E-Unnamed_1
Caption: gland, 125 in hypothalamus, 91 in liver, 104 in muscle and 98 in pituitary (**Supplementary Tables 2A–E**)  Click here for additional data file

Genes (14): ACTC1, ANXA13, CAV1, FN1, FST, HR, IGFBP1, JCHAIN, MYH1, PBLD, SBK2, SFRP2, SST, TAGLN
Column: fgene-10-00230.nxml--Gene_name
Caption: muscle and 3, 1 and 1 in hypothalamus, adrenal gland and pituitary, respectively (Supplementary **Table 1**)  Differentially connected and differentially expressed genes between high and low feed efficiencySSTSNORA73ENSBTAG00000047700ENSBTAG00000047121ENSBTAG00000047816ENSBTAG00000039928ANXA13FSTPBLDENSBTAG00000021368JCHAINIGFBP1SBK2ACTC1MYH1HRTAGLNSFRP2FN1CAV1

Paper: PMC6439317
